Paper: PMC9708595 (part 8 of 25)
Source: Rummagene, which extracts columns of genes from supplementary tables. Genes are given as human symbols even where the study used another organism, and not in the table's order.

Column: 41380_2022_1621_MOESM2_ESM.xlsx-S1-gene_sets-astrocytes_ependymal
Caption: All **1**  Supplementary tables
Genes (1589): CCDC60, NQO1, FAT1, SLC2A4, PLSCR4, MID1IP1, MERTK, SPATA3, NHERF1, TOP3A, EZR, OTOP2, FAM227B, NFIA, MORN3, INPPL1, RSPH6A, AHNAK, CCDC39, SMIM5, FHAD1, SARDH, IQUB, PLAAT3, SLC38A3, ZNF438, KLKB1, CFAP53, PSAT1, SOX13, PTX4, PAQR7, MAPK15, FMO1, TOB1, ZC2HC1C, ARID5A, NFKB2, HEBP1, SLC22A4, CDH20, CABP5, EXOC3L4, ISG15, MATN3, CFAP100, CFAP69, GJB6, LGR4, CCDC73, KCNN4, SDC4, CCDC138, MANSC1, AKAP14, HADHA, SUGCT, SLC25A43, GJB2, AFAP1L2, SLC27A1, MYB, ANKRD66, ANKEF1, FHIP1A, FMN2, GPHA2, PAPSS2, PSTPIP1, AAMDC, SGMS2, TNFRSF19, MROH7, DOK7, ITGA7, FOS, GAS2L2, STK17B, PRDM16, FADS2, ELOVL5, OMD, PLCB2, FZD8, CDKN2C, FANCD2OS, CFAP263, A2M, FZD9, CFAP276, TRAF3IP2, SPRY2, STOML3, TRIM6, SPAG8, CCDC146, TMEM232, MTMR11, MMP14, QKI, MROH9, IKBIP, GABRG1, PACRG, CCDC190, TGM5, SLC44A4, HOATZ, THNSL2, CCDC40, PXMP2, CFAP161, PLTP, GALNT4, DNAH6, STEAP3, DISP3, FKBP9, LRP5, BPHL, C22orf15, ARSK, DNAJB13, NUDT7, BMP2K, NAIP, EVC, ITIH3, EFS, ODAD2, TSHR, PLEKHO2, CNGA4, TEAD3, HADH, HES1, STEAP1, LXN, FGF1, PTGES, NDP, KIF7, AGBL2, CECR2, PLET1, CNTFR, TNFAIP8, INSRR, TLR1, PKD2, TIRAP, ZNF541, GPR37L1, NRARP, HIBADH, EYA1, SOX2, FEZF2, BOC, BCO2, PLA2G7, SMIM22, RETSAT, OCM, GCNT4, RB1, TICAM1, PLA2G3, FBLN1, NTMT2, LENEP, AGPAT3, SUCLG2, BACE2, ADHFE1, ZSCAN25, EYA4, CDKN2B, TMEM72, RARRES1, HS3ST6, DRC12, RBM47, USH1C, ELMO2, DRC10, FGG, GPRC5B, TMCO4, CEBPA, PC, TAGLN2, CHMP4C, GALM, INTU, CHI3L1, NIM1K, PLEKHF2, ITPKB, PTPRH, FLT3LG, OLFML2A, CTF1, CIDEB, MROH2B, S100A6, KRT18, SLC12A9, SALL3, SLC6A11, SLC13A5, FMO5, PRRX2, AGTRAP, DHRS4, LRRC18, C17orf58, RBKS, PPP1R3G, GANC, KIF27, BST1, SLC16A8, TMEM51, IL6R, ODAD4, MAFF, TMEM243, CCDC62, S100A3, ALDH4A1, NPHP3, DIO2, FOLR1, MANEA, EMID1, VCPKMT, SLC8B1, GARIN4, CD38, FAM181A, PPIL6, SALL1, CCDC88B, GPR146, RBM46, IKBKE, ECHDC3, CYP4V2, PEX11G, CACNA1S, NOTCH2, CYP7B1, PAMR1, CAPSL, DNAJC3, PDGFC, AGL, EVA1A, CIB1, ROPN1, ZCCHC24, PLBD1, PTGS1, XRRA1, VEGFC, CDH19, MSX1, UCMA, NEK5, NLRX1, ACOT2, UPP1, NDRG2, MB, CPT1A, ANTXR1, CA12, TMEM184A, H2BC13, LGALS12, CD8A, APOL6, ISLR, CIBAR2, MFSD8, EFHD1, CFAP77, CDC14A, FZD4, TMEM100, DNAAF4, CFAP65, LMCD1, DAAM2, BAALC, SLC2A1, SYDE1, CLIC6, SOAT1, IGSF5, ATP7B, TM4SF1, CPN1, C7orf57, SLC26A6, EGFL6, EDNRB, DCXR, RBPMS2, DNAAF3, DEUP1, GSTM3, TMPRSS11A, GAL3ST4, TREH, SPA17, GSTO2, UNC5CL, LRRC71, ROPN1L, DNAI3, LRRC23, CCNO, SLC29A3, ST3GAL4, DRC1, CFAP43, TPP1, CSF1, LAP3, TAP1, ALPK3, ZNRF3, ACOX2, LUZP2, ZMYND10, ZC3H3, RNF183, NME8, P2RY14, TANK, CD302, SLC2A8, CRIP1, IL6ST, GRK1, PREX1, SCARA3, TP53BP2, DBI, CD63, ENTREP1, MYO6, SEMA4B, FBXO36, MPV17L2, APOBEC2, DNASE2, EPB41L2, PRRX1, TRIL, LBP, ERBB2, SLC20A2, RHBDL2, ELMOD3, ZFP36L2, CAPN2, PLPP3, CGNL1, INHBE, GTSF1L, CDK5RAP2, MYO5C, DSC3, PRXL2A, PLG, PHKA1, LGI4, STXBP3, DHRS7, MXRA8, CCDC33, FAM163A, CIMAP1B, MCC, SLC6A19, RHBDD1, ZP3, GARIN5A, BDKRB1, APPL2, IRF7, CCL28, SP6, NFE2L2, RFX2, LGR6, CYP2J2, GPLD1, VAMP8, SPATA24, ETFA, DYNLT5, FBXW10, MYOC, TST, PCTP, MRGPRF, NAGA, NR2E1, SAXO4, GPX8, FZD1, UPK2, OSMR, PCOLCE2, TRIP10, CMTM5, CLDN22, MRAS, MYO7B, TEKT3, CRIPTO, SFRP5, CROT, SLC43A1, COL16A1, GUCY2D, AOX1, EDNRA, PDE6C, CEBPD, CCDC3, WDR93, SLC35D1, AMT, HELB, RNFT1, WFDC2, DBP, RHO, FOXJ1, RNF180, LRRIQ1, CDKL4, C2orf72, UNC13D, FADS1, CHST2, SLC1A3, SLC4A2, B2M, RAPGEF3, SEPTIN10, ARHGEF10, CPE, RDH10, PDK2, CXCL14, GPC4, PYGM, SLC25A20, NTRK2, LRRC46, TMPRSS13, MYD88, CMTM3, UBE2U, CLU, TMEM176A, TTLL6, SPARCL1, PLEKHB1, HADHB, DDO, RRAS, DAG1, C20orf96, ENO4, CFAP52, LAYN, SFT2D2, TMEM212, PARP9, RANBP3L, CFAP73, STYXL1, MLF1, CDC42EP1, TSPAN7, CLDN10, AXIN2, PSD2, TPCN1, REST, MMD2, SLC45A2, GBP3, ERICH2, PPARA, TMEM144, TRIB3, ACADVL, SYDE2, ANGPTL4, IL33, INHBB, CDC42EP4, MLC1, CFAP157, TMEM37, FGFR3, HS3ST3A1, ZBTB7B, PPP1R37, ALDOC, HAAO, MAMDC2, RIGI, IL18, TMC7, SPEF2, EGFR, TMEM45B, RGCC, KCNJ16, CEP128, STING1, MARS2, MAK, TMEM89, WNT7A, SLC13A4, SCTR, CYP4F12, PLS1, MAPK4, LAMB2, COBLL1, RASA2, BBOX1, MNMIP1, SPATA17, TOR1AIP1, TTC34, CBR3, FLNC, KCNK1, MIF4GD, GOT1L1, MAVS, GSTM5, C9orf152, RAMP2, PDGFD, CCNB3, PTPN21, MORN5, SLC41A1, SOX9, POLR3H, SLC46A3, LRRC43, ITGB8, S100A1, HAPLN1, RAB31, RFX4, AQP1, FAM47E, AGT, TLR9, TLR6, ADAMTS1, TRIM9, ISOC2, SCD, SPATA33, H4C15, RBP1, SAPCD1, NOG, PHYHD1, SCARB2, ADK, C11orf65, VPREB3, KCNG4, COL9A1, STPG1, KYAT3, ALDH2, ESRP1, GLB1L2, B3GLCT, CFAP45, TEKT1, ZBBX, MRO, TOM1L1, GPC6, LHCGR, DNAAF11, CNKSR3, QPRT, PFN3, EFHC1, ERICH6, CTNNA1, PHACTR4, ATP6V0E1, SLCO1C1, WDR86, P2RX6, MAP3K19, SMOX, RGS6, GPAM, MYORG, PTN, TOR4A, PSPH, HEY2, HSPA2, LRRC36, TPRKB, LRRC2, PTCH1, AKIP1, TMEM218, GGH, CHRNB1, HSPB6, CFAP107, STOM, CELSR1, LRP4, PPP1R3C, DAZAP2, VWA3A, EMP2, PDK4, RHOQ, SLC36A2, CTSO, TIFA, GEM, TCN2, PPP1R3B, ENHO, ABHD4, SLC9C1, DTNA, ABHD3, MDFIC, HOPX, CSPG5, SERPINB1, EPS8, SLC25A21, ENTPD2, KRT28, PI15, CCDC80, EPHB3, TNS3, S100A16, CCDC87, ALDH3B1, CHEK2, LPAR3, MTARC2, YES1, NEUROD4, GRM3, HSCB, PTGR1, PLA2G5, DRC3, TMEM229A, SREBF1, SLC7A2, PIH1D2, C2orf81, STON2, SPSB1, AKT2, IQCK, SASH1, SHROOM3, MTHFD1, TP63, PBLD, GBP4, P4HA3, CCDC89, ACSL3, INCA1, PLIN5, HDAC8, NMB, GLI1, RAVER2, CIMAP3, ACSS2, H3C3, F11R, COL8A2, SLC2A10, CAPG, CD109, NUDT6, IP6K3, IL36R, ABCA4, CYP26C1, DRC11, TTC29, AK7, ACOT11, FREM2, SLC25A45, EPHA2, PPM1N, ASPG, MYBL2, IFI44, HGF, AFF1, PPP2R5A, FGFRL1, ARHGEF19, BMPR1A, SEPTIN1, ALDH6A1, SPTSSB, OAT, DAPP1, HTRA1, SLC35A3, PRRG4, OPLAH, DYNLT4, HENMT1, ABCA1, ERAP1, SPATC1, LTBP1, MMUT, DNAH11, LATS2, HYDIN, ANXA11, DRC9, FAM151B, TNC, ALDH7A1, KREMEN1, NADK2, EEF2KMT, VGLL4, HIF3A, CCDC18, RIIAD1, MFGE8, DECR1, MSMB, PARP12, EPAS1, ACSBG1, NTSR2, MYCBPAP, MCUR1, S100A4, BDH2, CYP4F8, C22orf23, SLC25A35, HEPH, PTPMT1, FGFR2, BTG2, VCAM1, ACADL, SPATA1, CFAP58, TIMP4, SLC4A5, PRDX6, ODAD1, UBIAD1, SOD3, FBLN7, CDHR3, SERPINF1, TEP1, ALS2CL, KIAA0040, FURIN, FZD10, SH2D7, FBXO2, KLHDC7A, CFAP141, ID2, NACC2, ANKUB1, MYO7A, VASN, NWD1, CKMT2, MANSC4, FAM181B, ID1, ANXA4, CHST11, LAPTM4A, ECHDC2, SLC44A3, RNASE1, C16orf86, PM20D1, ACSL6, FGD6, LPAR4, PPP1R42, SOSTDC1, CFAP54, PHGDH, CD44, DNMBP, TGFB2, TIMP3, TTR, UNC45B, RAB32, SWAP70, ECRG4, CAT, UGP2, TCF7L1, SCN4A, EPCAM, DUSP1, ZC3HAV1, KDELR3, GPNMB, CCDC17, ART3, BRICD5, CSGALNACT1, KIRREL2, ARID3C, TMEM52, ADAM30, TMPRSS7, TAP2, ARHGEF26, RIDA, BCL2L12, PELI2, COL9A3, HRH1, TMEM44, CUZD1, HEY1, GBP2, RDM1, TMT1A, SLC16A1, PON2, ALOX15B, GBP7, H4C16, DYNLRB2, TEKT4, LIX1, KCNMB1, IGSF11, MKRN2OS, GYS1, GLI2, RENBP, AK8, NPHS1, RLBP1, TBCEL, PRKD1, DBX2, MYH14, SLC7A10, KRT15, AQP11, WWTR1, ENPP2, ENTPD5, LRRC34, MGLL, BTBD17, MEIG1, BTBD8, SAT1, COL11A2, TNFRSF10A, KCNJ10, PDPN, DNAI4, IL17RB, GABRR2, NT5C1A, SPACA9, CCR8, CFAP91, IRAK2, PNPLA2, CCDC180, TMEM107, NTHL1, GCNT3, LZTS1, FBXO43, THRSP, DNAH5, RNF39, KRCC1, CIDEA, NPEPL1, RDH5, INS, FBXL13, CNN1, COL10A1, PCDH1, CIMIP2C, TLCD1, IRF1, CLMB, XYLB, CCDC13, RHBDF1, SLC15A2, AHCYL1, NPC2, ELOVL2, CA8, AIFM3, HPN, PPFIBP2, ANTXR2, MGST1, H3C8, RD3, BKGD, LMNTD1, TP53INP1, ENKUR, ATP1B2, CFAP184, OLFML1, FAS, HSPB8, KERA, MYLK3, TPRG1, ASCC1, PHEX, PLB1, PTPRZ1, NEDD9, LOXL3, CCDC150, MR1, DNAH2, PIERCE2, C1orf198, SERPINB5, STARD13, NEK8, SLC4A4, LONRF3, CASQ1, DOCK1, KCNE5, ZDHHC18, NT5DC1, VCL, SP7, SMIM3, AXL, MYH1, PRSS27, DNAI7, ATF3, SLC39A1, OPN1LW, ACAD11, ARMC3, C10orf105, GM2A, DNAAF1, C1QTNF5, CES4A, NKX2-6, HTRA3, RTP4, SMPDL3A, LGALS3, TGFBR3L, STARD6, KIF6, SHC3, RIBC2, ZMPSTE24, CALML4, TBC1D2, PARP3, LRP10, LSMEM1, SLC43A3, CA2, FHIT, GPM6B, CHRDL1, CTH, ANXA2, DNALI1, CYBRD1, SEMA3B, CRB2, CLEC3B, MFSD2A, S100B, ZNF296, TSNAXIP1, MFAP3L, ZNF703, ZNF879, GRAMD2B, NKAIN4, STEAP4, ADAMTSL5, PPP1R3D, LGALS3BP, PREX2, SCRG1, YAP1, FOXC2, EPHX1, TSPO, CYFIP1, EPN3, CC2D2A, PGCKA1, ZHX2, FGD2, KCNK7, FAM107A, HSD11B1, HEPACAM, KCNV2, KIF9, PTPN13, OLAH, SLC2A9, SYPL2, BATF, RAD21L1, SLCO1B3, TNFRSF11B, MSX2, CCDC158, PDGFRL, SNTN, H2AC7, BATF3, GLUL, PHKB, GNA13, IGFBP2, AEBP1, GJA1, SERPINE2, SPMIP6, HPDL, ZNF474, SPATA6, ARAP2, RHPN2, BMPR1B, C10orf53, PPARD, CCDC102A, FAM20A, EFHB, KCNK18, IGDCC4, CCN1, CSRNP1, FXYD1, SERHL2, TMEM129, CLDN19, NAT8, TPMT, MYOZ2, SERTAD1, G6PC1, CA3, HYAL1, DIPK1C, PER3, ID4, METRN, PACSIN3, CPQ, ATP1A4, PAQR6, MMP25, LPP, HS3ST3B1, ECT2L, RBPJL, CNN3, CKB, LIAT1, DMKN, ATP1A2, CNTF, LRGUK, DIPK2B, TMEM47, LTBR, CLIC3, TRPM3, AMHR2, CA13, CRYGN, CFAP70, PCDHGC3, NCAN, GDF10, CCL22, RARRES2, F3, SGCG, NAAA, FOXO1, GSAP, ABCD2, PMP22, ALPK1, CLDN1, MPST, VWF, CDC42BPG, PHKG1, RTP1, EFCAB14, CCDC121, PIERCE1, NUF2, SLC13A3, EPCIP, TTLL9, ITGAV, PDLIM4, COL22A1, DPEP2, SLC39A12, TCEA3, GLDC, FZD7, MAOB, GASK1A, BCAN, GRIN2C, DHRS3, MTSS2, MGST2, BMP6, CFAP119, USP53, CRTC3, NR1H3, SLC38A8, DNAI1, XIRP1, PLEKHA2, RSAD1, BAG3, PIR, FHL5, NME5, ZFYVE21, VAX2, GLI3, TTYH1, LHFPL2, TSPAN15, KIF1C, KY, SSPN, OXLD1, HLA-DOB, DDIT4L, SLC26A3, TFCP2L1, HHIPL1, IDH2, CCDC81, FKBP10, APOBEC3B, H2BC14, HACD2, CFAP126, NFATC1, TSC22D4, ETV4, PSMB11, SLC28A3, ATP13A4, MYH15, FAM217A, TNFRSF13C, RIPK1, H4C9, DNAH9, TSSK6, PPL, MGMT, PAX6, H1-2, NOTCH1, PRELP, FZD2, EFNA4, SCG3, UTP14C, ADAD2, ZIC2, TLR3, CST3, FRMPD1, LOXL1, ABCG8, SYNPO2, MYZAP, KCNE2, CIMIP2B, CTSZ, SFXN5, CDH26, F5, VSTM4, FJX1, CIMIP6, RORB, PRR29, SLC13A1, LRIG1, ZFP36, MTARC1, PTTG1IP, OTUD3, SIT1, LACC1, CIMAP1C, HLA-DQB1, ALDH3A1, TMEM82, CLMN, RAB29, PNPLA7, S1PR1, ENDOU, KANK2, MSMO1, CA9, ASAP3, DNAI2, SOX21, CPNE2, TNFRSF1A, CHPT1, FBRSL1, ARHGEF16, SLC46A1, C14orf180, ITGB5, CIMIP5, ADAMTS20, TCTN2, FERMT2, PBXIP1, ADGRF3, C3orf52, CABP4, PCDHGA7, PCDHGB7, MSI1, RCN2, LRRC75A, TXLNB, TULP3, GINM1, C19orf67, TEX26, C1orf116, SLC25A29, COLGALT2, PROCA1, CLDN9, LFNG, DES, SYCP2, GALNTL5, TOR3A, SLC1A2, TOPAZ1, DRC7, DMRT3, SLC22A12, TRAF1, ADGRG1, AGPAT5, APOE, S100A13, ACTC1, LAMP2, KRT8, SHISA8, RGS22, IMPA2, TAT, H2BC11, TTPA, PLCD1, SMAD6, MIA, KCNJ13, CLYBL, EFEMP2, PCSK9, GSTK1, AK3, ADCY2, NOXA1, DDR2, PLCD4, ZNF93, ITGA6, ARHGAP5, ASGR2, DDHD1, FAM228B, RFTN2, MYO10, TRPS1, PRR32, HSD17B11, H2AC15, SMPD2, DYDC2, RHBG, CFAP95, CYP4F11, PAWR, HYKK, TMBIM1, ADD3, WDR38, SLC12A4, ILDR1, DMD, FAM161B, MEGF10, BCAR3, IFT27, KIAA1755, GPC5, JUN, CD9, NFIC, HSD3B7, FAM216B, MLXIPL, COL5A3, RASSF9, AIPL1, TRPM6, IL17RC, ANXA5, APLN, BCL6, ZFP36L1, WWC1, SLC30A10, DCDC2B, TRIM31, MAPKAPK3, ANKK1, PGM2, CTDSP1, WNT6, GCA, CYP4F3, CCDC122, IVD, TRIM68, RAMP1, KANK1, SDSL, HERC6, CA5B, SEC14L2, GPT, H2BC12, PLXNB1, SPIRE1, C1QTNF3, ACADM, KIAA2012, THBS4, MACF1, STMND1, MDH1B, RSPH14, TP73, PLIN3, EPHX2, VSIR, GRTP1, ARAP1, CLCA2, TMIGD1, IGFBP5, RILP, ADAMTS9, COL8A1, NUPR2, ECI1, MNS1, SNTA1, LCAT, CPT2, EXD1, GLUD1, SMO, LPCAT3, PLD2, PLOD1, DPY19L2, NAPRT, RGS20, MACROD1, PAQR8, IL15, AMOT, HACL1, TTC16, ACAA2, TRAF3IP3, GOLT1A, CSRP1, OAF, PTER, ADPRHL1, AOC1, EFEMP1, IFITM3, UCP3, AGMO, SLC6A9, C11orf97, MYBPC3, CCDC141, SCNN1A, ZNF595, DUSP18, PDLIM5, RSPH4A, UBXN11, TSPAN9, CPNE3, GADD45G, HDC, GNG12, TTC23, SPAG17, SORBS3, DMP1, VSIG2, KL, DSG2, BDKRB2, HHATL, NR1D1, METTL15, TTC12, POFUT3, PADI2, ATOH8, SOX1, HTR6, CFAP44, SPATS1, ZIC5, TJP2, ROM1, PYGB, ADORA2B, DENND2B, H2BC15, VEGFA, JAM2, PCSK6, MOV10L1, TRIM56, DNAAF19, GAS1, PIK3C2G, SLC14A1, DNAH10, ALDH1L1, ASRGL1, MYOM3, SLC25A33, LAMA2, CEP85L, NME9, CCND2, RAX, HK2, SLC1A4, IL15RA, FOXO3, ID3, NDE1, RSPH1, TIPARP, PIGV, AQP4, RP1, C11orf16, LHX2, TNNI3, BHLHE40, TTC21A, AQP9, SPTLC3, KLF15, SLC2A12, NAT2, AASS, ACSS1, KLC3, SLC25A18, GFAP, PPP1R36, FGFR1, COL4A4, TMEM220, ZBTB20, SGCA, SLC20A1, PAQR4, PCDHGA12, BTD, RAB13, LRATD2, CLEC3A, CCDC170, TMEM176B, UBXN10, C9orf50, TM7SF2, CFAP221, CCBE1, ZNF169, SOCS3, PLCB3, TTLL10, COX6B2, MSMP, MKS1, ADGB, RGSL1

Column: 41380_2022_1621_MOESM2_ESM.xlsx-S1-gene_sets-Dopaminergic_Adult
Caption: All **1**  Supplementary tables
Genes (1593): SCN3B, ATP6V0B, KLHDC2, CYS1, ATP6V1B2, PRSS35, SCN9A, KCNN3, COL8A1, DYNLT3, UPP2, ARAF, ACOT7, SESN2, AKNAD1, TUBB4A, HAPSTR1, CSMD2, DCTN1, CACNA1A, COL16A1, DYNLT5, CDH15, SARAF, SPINT2, FGF23, KLHL13, ANO2, GABBR1, L3MBTL4, DNAJC12, CMAS, DUSP19, LAMP3, RAB6B, RAB44, ANK1, RAG1, KRT18, SNTB1, RWDD3, FREM3, ACAD10, VSNL1, PRR16, EN1, COPE, TMEM26, EPM2AIP1, SLC45A3, CYP19A1, NLRC3, GRIP2, ITFG2, HSBP1L1, CDK18, AP2M1, CTXN3, MYO5A, ATE1, DNASE1, ADCY3, TUB, IMPACT, MCIDAS, PRKCA, SLC39A4, EPB41L4A, MAP1LC3A, SLC25A10, PXMP4, CHRNA3, RNF115, HIBADH, SCML4, ACSS2, ANKRD7, GBF1, HDHD2, SNX9, MATCAP2, TRMT112, SACM1L, CRBN, LRRC3B, TXNRD2, NOSTRIN, TMEM169, RAB4A, TMEM255A, ADAMTS2, ROPN1, BEAN1, SCCPDH, SMIM1, STOML1, TMBIM4, FBXL2, MINAR2, PRR19, LCLAT1, AGPAT4, LBH, MAGEE2, ARL2, SRPRB, FAM43B, PPIF, RIC8A, TMIE, PRSS8, PRMT3, CRADD, TTC22, SSH3, SNX29, AGFG2, PLEKHH2, CYP4V2, KRTCAP3, SUCLA2, PGM2L1, AR, NFU1, OSCAR, SPX, SULT4A1, RRAGA, RFK, PEX13, IFTAP, JAGN1, TTI2, TMEM205, NMRK1, RRM2B, CPLX1, EMC7, DLEU7, INCA1, CFD, LYRM7, ALDOA, SFXN4, NEK4, CLXN, ARHGEF11, TPST1, ZFHX3, KHNYN, GALNTL6, EIF5A2, GNB5, SLC9A6, NR4A2, MROH1, TCEA2, APLP2, ASB1, OGFOD1, GABARAPL1, AASS, RRAGC, TMEM232, PPP1R3F, ADAR, NMNAT2, TNFRSF8, ARHGAP24, INPP5B, FGF10, BRCC3, QPCT, INHBB, COX20, RRP12, FSD2, RET, C10orf88, PMVK, MMEL1, PROSER2, PLCG2, NDNF, TMEM192, SEC11C, MSI2, NIPAL2, SLCO2A1, ABCF3, TMEM238, ETNK1, PIANP, MCM8, NWD2, SLC25A40, WNT5A, PHYKPL, GLT8D2, SPR, HCFC1R1, TMEM150B, HSPA4L, XBP1, CORO1A, ATP6V1C1, DERL3, PRDX5, CCDC136, PCGF1, TMEM14A, PKM, RGS8, PTGR2, CAV2, ZDHHC2, FST, CST6, ADAMTS6, CPLANE2, NDUFA2, WASF3, TVP23B, CFAP20DC, MPP7, NKIRAS1, FGL2, RAB11FIP4, ARL16, IFI35, RND1, MC3R, SNRK, PIK3IP1, CLYBL, ZC2HC1A, CTSB, HAS1, ASCL4, ALG8, FUT4, SLC16A9, ENPP5, HNMT, PITPNA, RGS6, UPRT, MOB3B, GBE1, C4orf33, INSIG1, CALB1, KIF21A, OPN3, CLDN12, SLC35G2, AVPR1A, IFT25, RING1, MITF, MPPED2, ELAC1, SYT7, LSS, SRPRA, TEX15, TANK, SH3BGRL2, LPCAT1, NMS, CD2, SNURF, POLR3E, INPP4B, CPQ, SPSB2, LDB3, ENO3, PIP5KL1, RPP40, DZANK1, CHI3L1, ANKRD34B, EBAG9, MCHR1, LYRM1, ABCC12, ZBED5, ROBO2, IZUMO4, ZCCHC12, GCKR, DEUP1, HDAC9, GPR171, PIR, PRUNE2, ITGA3, NDUFB7, AAMP, ATP6V0E2, NRIP2, UNC80, KCNH6, UHMK1, OCRL, PKLR, ATG7, USP5, MRPL9, SNAPC5, TMEM62, DYSF, REEP2, KCNK13, SLITRK4, TYRP1, EPHA6, NUS1, CDC14B, LAMTOR5, SLC35H1, TBC1D8B, FGGY, BCL2L2, CSNK2B, SRI, TPD52, TSPAN17, SMARCAL1, GSG1L, CLSTN2, ATP6V0C, RIC3, CAST, OLFM3, ZBTB4, VPS29, ADRB3, TMEM126B, MAGI3, PRKG2, CHP1, CHIC1, ALG11, KLF8, GRINA, LRRC71, SGTB, DDIT3, PLPP4, SGPP2, PAPPA, JHY, NRN1L, CNGA4, CASR, KCND3, CCDC6, ABTB3, HYAL3, NANOS1, EPHA10, CGRRF1, AK1, LPIN2, DNAJB4, TUBB4B, TNFSF13B, SPATS1, URGCP, GK2, DDX25, ANGPTL1, RIDA, CLPP, CWF19L2, GAB2, SHOC2, GMDS, EN2, CERT1, PYURF, GLRX3, GARIN5A, PGR, POLD4, TMBIM6, PRIMA1, CNDP1, RANGAP1, KLHDC8A, TUSC2, PPIP5K1, EMILIN2, TH, OAZ2, KLHDC1, SYT5, MID2, PLCXD3, AURKAIP1, FHIT, ZW10, CCDC125, PLPP5, HAAO, HSD17B2, SERTAD4, BARD1, INSIG2, TMEM200C, ABHD15, SDK1, MOAP1, CADPS, COA4, SYNGR1, DPEP1, FGF13, PITRM1, C1orf146, RNASE6, STARD4, GCH1, FKBP2, TMEM139, SDC2, GPR45, PIM2, AHR, SWSAP1, ZNF449, STX4, CYP26B1, PDZD11, GLUD1, LIX1, PALS1, CCDC92B, TMX2, C6orf89, CNTNAP4, AMOTL1, LARP1, KLHL38, PBX3, GLB1, LAMA5, DDAH1, ATP6V1F, GAN, TBC1D2, IGSF3, NPW, BCAT1, PTPRE, IGIP, SHISA9, PPP2CB, VAPB, ETFRF1, SNAPC1, CYP2U1, CD96, TPRKB, CRHR1, LRRC14B, VAV3, ANTKMT, TM2D3, GRP, TBC1D10C, SGCD, SEMA6D, SEC23B, SLC30A9, VPS28, TBC1D22B, COL11A1, CPNE4, SMPD1, LRFN5, SYT13, BEND7, SNCG, CD274, SYT17, PTPRN2, KCNE2, CYB561D2, PPP1R35, TMEM207, CDH13, ACY3, PCDHA1, MKX, YARS2, RNASEK, NTSR1, DPP6, RRAGB, SDCBP, IL22RA1, ME1, LRRC24, C14orf39, KCTD7, ATP6V1H, GPX2, FGL1, DSC2, CARD10, TFR2, CALB2, GRIN2D, TMEM185B, CACNG7, PSMC5, DDC, SLC38A1, LOC728392, LRRC39, BTBD8, CPLX2, TNMD, AUH, PRXL2C, KLHL1, NEIL2, OPRM1, PTP4A3, ANXA7, PRKCSH, C18orf32, TMEM132B, FNDC10, NKX2-8, TAGLN3, TMEM240, APOH, BSCL2, DMRTA1, RTCA, RHBDD3, RESP18, GREB1, NNMT, MRPS25, FGF5, RAB3A, MAGEB16, TYW2, RALY, MED29, TSTD1, LRSAM1, ELOVL3, RAPSN, PSMB7, ANKRD34C, PRKAR1A, CDH11, DHRS7, RDH14, MAP4, LMBRD1, GNG3, KCTD21, FCHSD1, MTMR11, NRSN2, CHRNB2, HIGD1A, RGS3, NABP1, ATP8A2, PLD5, ISCU, PCBD1, SGPP1, UFSP2, MRPL55, RAB3GAP1, GALM, GDPGP1, CPLX4, EDEM3, TFPT, SMIM10L1, TMEM106C, TOMM6, NPBWR1, NUDT12, CDKL2, HMOX2, SLC38A8, SERPINB9, SNX10, TSSK6, TESK2, C6orf118, TAF1, ARMCX1, CXCL13, P4HTM, NOL6, MYZAP, EPS15, EPGN, KCNS3, SLC23A2, BCAP29, GLS2, SYT1, WNT10B, ATP6AP1, TCP11L1, PI4K2A, ANAPC11, PAQR7, JPH2, LDLRAD4, INSC, EIF4EBP1, PCK2, ZDHHC24, ABHD14B, SERPINI1, CYB561, VAV2, PTRH1, MFSD6, STOX1, LSAMP, INPP5K, TDRKH, CHCHD4, WDR83OS, PARK7, HPRT1, G6PC3, CCDC171, SLC6A15, GNG8, ZNHIT1, KLHL32, PAIP2, TECR, FKBP1B, STIP1, CDC42EP5, BEX1, DNLZ, CHD5, OLFM2, EMC9, MGAT5B, CNNM4, ARHGAP6, ANKRD34A, PCDHA2, SMAD9, MMACHC, PRKACA, PCSK6, INSYN2B, OSTM1, NOL3, SLC7A8, ARFIP2, PACRGL, ABCA8, AK8, CLIP3, CCDC107, GRIK3, SDR42E1, GHR, DRP2, SPRYD3, TERT, RELL2, DNM3, KCTD6, TM4SF5, FLOT2, NSUN4, OPRK1, MCOLN1, EML2, SLC66A3, GADD45GIP1, COL25A1, TMEM60, PDIA5, CCNH, CLTB, DUSP9, STYK1, LRRC55, WHRN, SLC35F1, MAOA, SLC10A3, SEMA5B, NAGLU, UFSP1, SCG2, SC5D, FOXA2, TRPV2, MRPL41, YIF1B, IL17RB, GDAP1, UBXN8, MRPS10, FKBP11, YIPF4, FGF20, PARM1, CDPF1, RCAN2, SCPEP1, ALDH1A1, CTPS2, PGAM1, FLOT1, FAIM2, CHGA, GSTA3, SAMD3, FUT7, LDOC1, IL1RAPL2, PRR5, ATIC, PPEF1, TMEM45B, SLC10A4, PM20D2, CDH20, PSMD12, EXPH5, LDLR, MCTP2, KRT222, SEC62, PPM1A, GLT1D1, GPR52, BBS4, PLCZ1, TWIST1, TMEM138, PPAT, PRAF2, TIMP2, KYAT1, DENND11, TRAPPC2, GDF3, RAPGEF5, OSBPL2, DEPDC5, RAB36, HENMT1, DEGS1, GPRASP1, TSPYL4, KCTD9, GPR39, SLC25A47, TLL1, MAGEE1, GRB10, HDAC11, BEGAIN, KIAA0319, PDZRN4, RTN3, ANAPC7, CDIPT, RPN1, MARCHF4, FUCA2, SERPINE2, GAL3ST1, FBXO36, COX17, IL1RAP, PPCS, CFAP90, SLC2A6, GADL1, WNT2B, PSD3, EIF4A2, FPR2, NECAB3, STBD1, FBXO28, SEZ6L, PRMT9, ANO7, UQCC1, CBLN4, DHRS1, VGLL3, FAM114A1, SUSD2, CALN1, TSPYL2, PCSK2, CFAP68, GFRA1, COX7A1, GCLM, CCNC, PTPRU, UBE3D, SLC16A3, NTN4, RIT2, VIT, CASP9, TXNDC12, KICS2, MECR, CLPTM1L, AIDA, TMEM130, SALL4, MYLIP, AGBL4, UBR4, CAB39, JADE2, ELAPOR2, SLC36A1, GPR26, GOLGA2, BNIP3, IDNK, TMEM9, ACSL4, MORC4, XIRP2, GHITM, PCSK1, FLRT3, PLCXD2, CTNNA3, WIPI2, GZMM, ASPSCR1, TSEN15, AMPD3, USE1, PACSIN1, GDF6, MAPK9, HSF2BP, TRMT44, RGS19, GGACT, SPATS2L, CCDC28A, TBCD, ANKRD6, PPEF2, GKN1, STK39, TMEM256, KLK6, TM6SF2, SPATA32, ZWINT, FBXL4, RAB37, AANAT, NQO2, HEBP2, MSMO1, UBE2J1, RAB3C, IDUA, MRPS18A, SYCE1L, ZSWIM1, P2RX5, ST6GALNAC6, SCRN3, CMBL, SLC25A27, ETV5, CDKL1, LMX1A, AHI1, DNAJC27, UGT8, DMC1, TMED3, BTRC, NOP10, TDRD5, NOL10, PCBD2, PTPA, PAIP2B, RAB1A, CNTNAP5, PPA2, B3GALT1, CACNA2D2, HTATIP2, ZNF503, ATG9B, LMCD1, SMIM18, GPR63, RAB7A, TUBG2, ALG1, OTOR, FAM91A1, LDHD, CA8, CREBL2, SPRYD7, TMX3, SCO2, CADM2, OSBPL3, ATP6V0A1, AMPH, KCNIP4, GPR153, SRPX2, EFHC2, TMEM160, TBC1D9, GLRA3, VPREB3, NCMAP, RAB11FIP1, PTPN22, TERB1, RERG, NUDT18, POMGNT2, LENG8, SAMD4A, SLC6A3, TKT, POU3F2, EEIG2, SHQ1, IL13RA1, CSMD1, BLOC1S3, ANGPTL3, TXNRD3, SYNGR3, TRNT1, TENM1, UCHL1, NDFIP1, INSYN2A, CAB39L, RBM11, CADPS2, ACHE, CASD1, RCN2, DGKA, TRHR, PGPEP1L, SLC16A11, RASSF6, EID2B, PBDC1, FRMPD1, PCDHA10, CHRNA5, PTAR1, KRT1, CEND1, HLA-DRB5, GOLT1B, CHRNA6, NAPEPLD, CLGN, SAXO2, SFR1, VAT1, MAZ, CHAC1, BCAT2, SUGCT, GUK1, GNGT2, RAP1GDS1, GPR158, GLDN, MSH3, MCC, SPHKAP, TOM1L2, CTNNA1, MRAP, ABHD16A, SLC39A2, ENPP4, GPR135, PNMA8B, GUCA1A, DHCR24, CHML, ERBB4, NAPG, CTF1, MRPL36, MIMS2, MACC1, NLGN2, PITX3, MRPS14, EBP, MED9, ACBD7, ANKRD40, RHBDD2, STX3, TMEM196, VDAC1, PTPN5, CNTN1, ASB4, KYNU, CFAP141, SNCA, SLC1A6, AJAP1, IKBKG, ELOVL7, ECE2, CDH8, PSMD5, PFKM, TMEM268, NARS2, KLRG1, ARL3, TTC1, KLC1, FAM219B, PKD2L2, SSBP2, PCDHGA6, CEP170B, ANAPC2, PRSS12, PHLDB2, UBXN2A, FADS6, ADPGK, MGMT, CDKN2D, ASAH2, MINAR1, ENTPD3, RIMS3, SPMIP4, TMPRSS5, MAP7D2, CCNDBP1, LPGAT1, MATN1, ISM1, ACOXL, LRRC14, HPCAL4, FAM204A, WDR18, FAM117A, LYPD1, B3GALT4, TWIST2, MSANTD4, ILDR1, FAM217A, FAM185A, ZDHHC15, GTSF1, TMEM150C, RNF14, TAFA4, MCF2, PANK4, SUMF1, ARHGDIG, SV2A, LRRD1, ZFP57, ABHD18, OGG1, FRA10AC1, FAM199X, KLHL27, CNPY1, FAM135B, BOLA3, RNF121, ECI1, UPB1, DDB1, KAZALD1, CLN5, TBC1D9B, APBA1, ELAVL4, DHFR, UMPS, TPRA1, SEC14L5, MAPK3, TTLL7, TNIP2, CTHRC1, TMEM70, SLC5A5, AMZ1, SLC9A7, HACL2, ZNF593, ICA1, MDH1, RAB27B, TXNL4A, BCS1L, TRMT10B, ITM2C, MORN4, SERP2, ZNF773, PIGG, CCDC159, CNNM1, DNAJB14, TAPBPL, GLA, DYNC1I1, DTD1, GNG4, FAM221B, PGRMC1, CTXN2, DNAJC5, F2R, CD164L2, TMEM175, BCL2L15, TSR2, DEPDC7, CCL25, GSTZ1, C1orf226, PWWP3B, ARL14, GDF5, PCDH10, SLC25A35, SETD7, ADAMTSL1, SLCO4A1, FHIP1A, ECHDC1, SLC35D3, MGME1, PTGR3, ATP2C2, PPM1F, RTN1, SPRING1, ANKRD13C, KANSL3, TCEAL1, S100B, TMEM117, PGK1, MPPE1, SLC6A19, GARNL3, MBOAT1, TRIM23, PLPP2, LHFPL2, FAM149A, MRPS23, GLCE, PYGB, SIL1, PLEKHA7, EHD4, RABAC1, GPC6, KCNJ11, PDGFC, COLGALT2, HSF4, PPM1J, ACSF3, ZAR1, VILL, RAD23A, CABYR, MUL1, KCNJ6, FGF22, BCAR3, PSME1, FKBPL, ETHE1, CPTP, TMEM38A, AP1B1, DUSP28, SENP8, VWA7, ANGPT4, FAM174C, AGFG1, SPECC1, GPHA2, TMPRSS7, LDHB, CPNE2, MYRIP, SERPINB6, VWC2L, ARHGAP44, GALNT13, TMEM126A, PRRG4, NECAP1, PIK3R4, EME2, PTDSS1, GFPT2, BPNT1, PGAP1, CAGE1, AMH, LGALS3BP, DISP2, CUBN, HES3, PNPO, RAB42, RAB5A, ISCA2, C7orf25, ZNF483, DCP2, SLC7A3, RNF128, VSIG1, AGTR2, TIMM22, TENM2, COPS6, CBR1, TACR3, LHFPL5, MFN1, LRRTM2, DLK1, GAP43, ANXA1, ATP6AP2, KANK4, ARFGEF2, TFCP2L1, CCDC167, VBP1, CPEB1, SV2C, TMEM17, AKTIP, SNRNP25, RUVBL2, CDS2, NAPB, HADHB, ADAM19, REEP5, SPMAP2, IARS1, C19orf12, SCN2B, TBL2, NDUFA3, PCNX4, CCDC110, CDH7, MAP2K1, FXYD7, SP7, SLC25A38, CHORDC1, CTDSPL, RNF39, MRGPRE, LYRM9, CHRNA4, FDFT1, ELAC2, CFL1, DRD2, RIC8B, TUFT1, ERC2, DDX3Y, METTL26, CHRM5, APOO, PDZD8, P2RX2, RCAN3, FTO, TAT, FMN1, PALM2AKAP2, IDI1, MRM2, ERAP1, JDP2, CCDC63, NXT2, ARPC5L, KCNA3, TNS4, PALMD, PLCB4, ASL, SLC18A2, SLC19A2, DNAJC6, ZNF23, TIGAR, ITGAE, ADAM8, SMIM12, AGK, SPDEF, LAPTM4B, SETD3, WDR25, TMEM91, NUDT16, WDR44, CDH18, FOXA1, PNMA2, DGKQ, IGF1, BEX4, TTC12, SGSM1, SYP, SNAP25, PLCE1, CLDN1, MARVELD3, PBLD, PEX11B, CYTH1, ZMAT5, DFFA, TTBK1, CBLN1, ALKBH7, ALG2, LACTB2, ARL6IP1, HSPA8, CACNB2, PET100, CD200, PRPS1, IQCJ, ELOVL6, MBOAT7, TPBG, GAA, PYGL, SLC24A3, SGIP1, TTC27, SMARCA1, PPOX, VMA12, ISOC1, TSLIG1, EPHA5, IMMP2L, TOX2, MICU3, NUDT17, PGM1, BDNF, AIP, YIPF3, ERO1A, CALCB, RGS11, ATP2A3, KDM4D, PPA1, GUCY2C, TNFSF10, SUCLG1, CD5, GFPT1, PLPP7, ATP6V1G1, LNX1, UPK1B, SLC2A5, RNF103, SGMS2, ELFN1, FABP3, CRIP3, LIN52, DNAJA4, NT5M, VWCE, CDC42BPB, UQCR10, CHAD, CLCN6, VCPKMT, TMEM116, MPV17L, SMIM17, SMIM13, APOA2, ALKBH2, SLC68A1, SAT2, METRNL, GGCX, SDF2, FBXO44, CFAP418, PRXL2B, DCAF12L2, NUB1, RBM43, RREB1, ERBB3, AMIGO2, LTK, GP2, TMEM53, FADS3, EXOSC5, ASNS, CHCHD10, SEMA3B, SLC43A2, CHMP4B, AP1S3, CACUL1, CPS1, GOT1L1, ST8SIA6, ATG4C, FAM167A, KLB, MAB21L3, CHCHD5, PYM1, RORA, FAM184A, RASSF8, HCRTR1, UBL7, CHRNB3, TCTA, B3GNT4, FLT3LG, LIN37, STXBP1, TUBA4A, BNC2, VPS45, GTF2A1L, RBMS3, ENDOD1, ADARB2, DYM, SLC25A33, SCOC, TRIM66, TPO, LNPK, CDK14, DAPK3, GLRB, NTF3, CPNE7, GABARAPL2, BMERB1, TRPC6, SHROOM3, UAP1, CPEB3, SATB1, PERP, CORO2A, TSPAN33, RBP4, TUT1, GMNC, MOCS3, UNC119, CCDC38, BEND5, RGN, BBS10, PRMT2, ACOT8, CIMIP6, TULP2, KLHL33, UAP1L1, ACOT13, LEPR, SLC38A12, DCSTAMP, SRP9, METTL5, WSCD1, DYDC2, NTN1, SLC41A2, NDUFV3, VAT1L, DENND3, CAMK2D, SSX2IP, GHSR, NRIP3, TOM1, BCAP31, IL12RB2, CACYBP, MTERF2, CLVS2, FSBP, ENOPH1, B3GAT3, SLC33A2, ANKRD29, DMAC2L, PBX1, CGREF1, SLC27A2, PEA15, UBAP1L, TOP6BL, KLHL4, TMEM43, YWHAH, SDHAF3, HABP4, RAPH1, LGMN, PITHD1, SQLE, SLPI, RASGRF2, SYT4, RMDN2, TGM6, HPS6, RHBDL1, CLSTN3, NUDT7
